Source: Rummagene, which extracts columns of genes from supplementary tables. Genes are given as human symbols even where the study used another organism, and not in the table's order.

Genes (5): CCL2 CXCL10 IL1B IL6 TNF
Column: ppat.1013492.s010.xlsx-FigS4A-BRAIN

Paper: PMC12431657
